Gene lists read by software from the paper's tables and supplementary files (Rummagene). Names were converted to human gene symbols, whatever the organism studied; row order is not kept.

Genes (5): C3 C4A C5 C6 C7
Column: 10-1055-a-1739-2488.nxml--Unnamed_0
Caption: The morphometry of lateral mass related to prosthesis design is shown in **Table 1**  Key parameters for the lateral mass prosthesis designC3C4C5C6C7Average

Paper: PMC10226812
